Gene lists read by software from the paper's tables and supplementary files (Rummagene). Names were converted to human gene symbols, whatever the organism studied; row order is not kept.

Genes (51): ABCD1, ARFGEF2, BCLAF1, BTN2A1, CCT6B, DSG2, EIF2AK4, GALNT7, HECW2, HOOK1, HSPB9, KCNIP2, LEMD3, LGALS8, LIMS1, MANBA, MED13, MICA, MPHOSPH6, MTX1, MUC16, NBAS, NCK1, NFXL1, NIF3L1, NPC1, NPEPPS, OR4S2, PALLD, PAM, PDHX, PGBD1, PITRM1, POLE, PRRC2B, RBMX, RFPL4A, RPN2, SEC23IP, SKIC3, SLC4A2, THADA, TRIO, TSNARE1, TTLL12, TTN, UBL5, UTRN, WDFY2, ZMYND8, ZNF512B
Column: oncotarget-08-105882-s004.xlsx-HS_RO_Mut_Cpx-Unnamed_3
Caption: mutations from the total 1597 nuclear mutations identified occurring in renal oncocytomas (Figure 1; **Supplementary Table 5**)

Genes (1147): AASDH, ABCA12, ABCA13, ABCA4, ABCB11, ABCB4, ABCB5, ABCC1, ABCC4, ABCD1, ABCF1, ABHD12B, ACAD11, ACADM, ACAT1, ACIN1, ACKR1, ACOT11, ACP1, ADAM23, ADAM28, ADAM30, ADAM32, ADAMTS19, ADCY10, ADGB, ADGRB3, ADGRG7, ADGRL1, ADGRL3, ADGRV1, ADH1B, ADI1, ADO, AEBP1, AFF3, AGL, AGR2, AHNAK2, AIRE, AK9, AKAP11, AKAP3, AKAP6, AKAP9, AKR1C4, ALCAM, ALKBH1, ALPK2, ANAPC15, ANK2, ANK3, ANKMY1, ANKRD18B, ANKRD36C, ANKRD50, ANKRD66, ANKUB1, ANLN, AP2A2, AP4B1, AP5B1, APOBR, APOL5, AQP11, AQP7, ARFGEF2, ARHGAP10, ARHGAP28, ARHGAP42, ARHGEF12, ARHGEF15, ARHGEF37, ASAH2, ASB18, ASPHD2, ASTN2, ATG10, ATP10A, ATP10D, ATP11B, ATP1A2, ATP4B, ATP9B, ATPSCKMT, ATR, BAGE, BAGE3, BAGE4, BAGE5, BANK1, BBS2, BCL2A1, BCL9, BCLAF1, BMP8B, BRCA1, BRD10, BRS3, BTBD3, BTN2A1, BTN3A3, C12orf60, C1QTNF9B, C1orf21, C2CD3, C3AR1, C9orf72, CACNA1S, CACNA2D3, CAD, CAMSAP2, CAMTA1, CAPRIN2, CARNMT1, CASP1, CASP8AP2, CBL, CCDC125, CCDC137, CCDC152, CCDC158, CCDC169-SOHLH2, CCDC170, CCDC27, CCDC40, CCDC57, CCDC66, CCDC71, CCDC74B, CCDC83, CCDC88B, CCDC9, CCNH, CCP110, CCR2, CCT6B, CD163L1, CD226, CD300LD, CD44, CD93, CDC27, CDC6, CDH19, CDH23, CDKL5, CDON, CELA1, CEP192, CEP295, CEP350, CEPT1, CFAP54, CFAP57, CFDP1, CFH, CFHR1, CFHR2, CFHR3, CFHR5, CHAC1, CHD2, CHD7, CHD9, CHFR, CHIT1, CHRNB4, CHSY1, CHUK, CIT, CLCN7, CLDN20, CLEC18C, CLEC4A, CLHC1, CLPTM1, CLSTN2, CMTM2, CNTN4, CNTN5, COL1A1, COL21A1, COL25A1, COL6A2, COL6A5, COLEC10, COQ2, COQ9, COX7A1, CPED1, CPO, CPQ, CPS1, CR1, CR1L, CR2, CRABP1, CRACD, CRCT1, CROCC, CSN1S1, CSN3, CSPG4, CTAGE15, CTBP2, CTHRC1, CTNNAL1, CTNND2, CTSD, CYLD, CYP21A2, CYP2A6, CYP2C18, CYP2F1, CYP4A22, CYTL1, DAB2, DAPK1, DBR1, DCAF1, DCHS1, DCHS2, DCLK1, DCLRE1C, DDHD1, DDHD2, DDI1, DDX47, DDX55, DEFB126, DGKD, DICER1, DIS3L2, DLG5, DLGAP4, DMAC2L, DMGDH, DMKN, DMXL1, DNAH1, DNAH11, DNAH17, DNAH5, DNAI3, DNAJC13, DNHD1, DOCK10, DOCK4, DOCK8, DOCK9, DOK6, DPH3, DPY19L2, DPYD, DRC7, DRD5, DSG2, DSG4, DSPP, DST, DTX1, DYNLRB2, DYNLT5, DYTN, DZIP3, EEF1AKMT1, EFR3A, EGF, EGFR, EHD3, EIF2AK4, EIF2B3, ELFN2, ELL2, ELMOD3, ELP1, ELP2, EOGT, EP400, EPG5, EPHA1, EPS8, ERAP1, ERCC1, ERCC6, ERICH3, ERMARD, ERVV-1, ESYT3, ETV3, EVC2, EVI2A, EVPL, EXOC1, EXOC5, EYA4, EYS, FADS3, FAM111A, FAM120A, FAM131C, FAM135B, FAM185A, FAM186A, FAM20C, FAM217A, FAM47A, FAM86B1, FARS2, FAT1, FAT3, FAT4, FBLN7, FBN2, FCGBP, FGB, FGD5, FHIP2A, FHL5, FHOD3, FLG, FLG2, FMO3, FNDC1, FNDC7, FOXD4L1, FOXF2, FOXN2, FREM1, FSCB, FSIP2, FTCD, FZD6, GABRA5, GABRP, GALC, GALNT7, GALNTL6, GARIN5B, GATA2, GATA5, GBP5, GCNT2, GCSH, GIGYF2, GJB3, GLO1, GLYATL3, GOLGA6L2, GOLGA8O, GPAM, GPATCH2, GPR18, GPR37, GRAMD1C, GRID2, GRIK1, GRIN2A, GRIN3A, GRK4, GRM6, GRM8, GRWD1, GSE1, GSTA1, GTF2H3, GTF3C4, GZMA, H4C8, HAVCR1, HBP1, HBQ1, HCN2, HDHD5, HEATR1, HECTD1, HECW2, HEPACAM, HERC2, HHIPL1, HIVEP1, HIVEP2, HIVEP3, HLA-DOA, HLA-DQA2, HLA-DRB1, HLTF, HMCN1, HNRNPA1L2, HNRNPCL1, HNRNPCL3, HNRNPCL4, HNRNPL, HOOK1, HOXA4, HOXD10, HRH2, HRH3, HRNR, HS6ST1, HSP90AB1, HSPB3, HSPB9, HTR3B, HTT, ICE1, IDI2, IFIT3, IFRD1, IGFBP2, IGFBPL1, IGFN1, IGIP, IGSF11, IL12RB2, IL17RA, IL1RAP, IL1RAPL1, IL32, IL33R, IL36R, IL7R, IL9R, INAFM1, INCENP, INTS15, IPO8, IQCE, IQGAP2, IQGAP3, IRF2BPL, IRF5, ITGA4, ITGAM, ITGB8, ITIH5, ITPR2, ITPRID1, JCAD, JPH2, KBTBD12, KCNH2, KCNIP2, KCNJ12, KCNJ18, KCNJ3, KDM4E, KEAP1, KIAA0040, KIAA1328, KIF17, KIF20B, KIF26B, KIR2DL3, KLC3, KLRC4, KLRG1, KNDC1, KRT2, KRT32, KRT4, KRT8, KRT83, KRTAP1-1, KRTAP1-3, KRTAP12-2, KRTAP19-4, KRTAP4-11, KRTAP4-3, KRTAP4-5, KRTAP4-6, KRTAP4-8, KRTAP4-9, KRTAP5-5, KRTAP5-7, KRTAP5-8, KRTAP9-1, KRTAP9-7, LAG3, LAMA1, LAMA2, LAMA3, LAMA4, LAMP1, LASP1, LCA5, LCE1F, LDLRAD3, LEMD3, LEPROTL1, LGALS8, LILRA3, LILRA6, LILRB1, LILRB3, LILRB4, LIMS1, LMTK2, LNPK, LONRF2, LOXL4, LRG1, LRIG3, LRP11, LRP1B, LRP2, LRP5, LRP8, LRPPRC, LRRC26, LRRC37B, LRRC3B, LRRIQ1, LRRIQ3, LRRN3, LRTM3, LY75, LY75-CD302, LYZL1, LZTR1, LZTS2, MADCAM1, MAGEC1, MALRD1, MAMDC4, MAML3, MANBA, MANSC4, MAP2K2, MAP2K6, MAP3K21, MAP3K5, MAP3K9, MAPKAP1, MARCHF2, MARF1, MASP1, MATN2, MBD4, MBTPS1, MC1R, MC5R, MCM4, MCMBP, MECOM, MED13, MED9, MEGF8, MEGF9, MET, METTL3, MICA, MIOS, MLC1, MLNR, MMEL1, MOK, MOV10L1, MPHOSPH6, MPPED2, MRGPRX1, MROH2A, MS4A3, MTCL1, MTRR, MTX1, MUC12, MUC16, MUC17, MUC2, MUC20, MUC3A, MUC4, MUC6, MUC7, MXRA5, MYBPC2, MYCBP2, MYH14, MYH3, MYH6, MYH7B, MYO15A, MYO3A, MYO3B, MYO5A, MYO5B, MYO9B, MYOM1, MYSM1, NACA, NACA2, NACAD, NACC2, NAPEPLD, NBAS, NBPF10, NBPF12, NBPF14, NBPF15, NBPF8, NBPF9, NCK1, NDUFA10, NECTIN2, NEDD4L, NEDD9, NELFB, NFASC, NFXL1, NIF3L1, NIN, NIPAL1, NKX1-2, NKX3-2, NLGN1, NLRP7, NMU, NOL11, NOP9, NOS1, NOTCH1, NPC1, NPEPPS, NPHP1, NPY4R, NPY4R2, NR4A3, NRCAM, NRIP1, NRP1, NUFIP2, NUP88, OBSCN, OBSL1, OCA2, ODAPH, ODF1, OPRL1, OPRM1, OR10G9, OR10H4, OR10J1, OR10P1, OR10R2, OR11H4, OR13C5, OR13C8, OR13C9, OR13F1, OR13G1, OR1A1, OR1F1, OR1L1, OR2G3, OR2J2, OR2J3, OR2L8, OR2M3, OR2M7, OR2S2, OR2T12, OR2T2, OR2T27, OR2T3, OR2T35, OR2T4, OR2T6, OR2T8, OR2W1, OR4B1, OR4C15, OR4C16, OR4C46, OR4E2, OR4F6, OR4K1, OR4K5, OR4N2, OR4N4, OR4P4, OR4S1, OR4S2, OR51A7, OR51B6, OR51F1, OR51F2, OR51S1, OR52A5, OR52B6, OR52E4, OR52E6, OR52K1, OR52L1, OR52N1, OR52N4, OR52N5, OR56A5, OR5AC2, OR5B3, OR5D13, OR5D16, OR5H6, OR5J2, OR5L2, OR5T2, OR5W2, OR6A2, OR6K3, OR6V1, OR6Y1, OR7E24, OR8H3, OR8J3, OR8K1, OR8U1, OR8U3, OR8U8, OR9I1, OSBPL6, OTOG, OTOGL, OTUD7A, OVCH1, OVCH2, OXGR1, OXNAD1, PALLD, PAM, PANK2, PAPPA2, PAQR9, PARP15, PARP3, PARP4, PASK, PCDH15, PCDH18, PCDH7, PCDHA3, PCDHA4, PCDHA8, PCDHB10, PCDHB12, PCDHB13, PCDHB14, PCDHB16, PCDHB4, PCDHB7, PCGF6, PCM1, PCNT, PCNX4, PCSK1, PCSK5, PDCD6, PDE11A, PDE1C, PDE4DIP, PDHX, PER3, PFKP, PGBD1, PGM1, PGM3, PHC1, PHF2, PIEZO1, PIEZO2, PIH1D2, PIK3CD, PIKFYVE, PIN1, PITRM1, PIWIL3, PKD1, PKD1L1, PKHD1L1, PLA2G15, PLA2G3, PLAC8L1, PLBD1, PLD2, PLEKHA1, PLEKHA8, PLEKHG2, PLEKHG6, PLEKHH3, PLIN4, PLK2, PLOD1, PLPPR3, POLE, POLN, POLQ, POLR1G, POM121C, POTEE, POTEF, POTEG, PPARGC1A, PPAT, PPIAL4G, PPIE, PPP1R17, PPP1R1C, PPP1R3E, PPP6R2, PRAMEF1, PRB2, PRB4, PREX2, PRH2, PRKAB1, PRKAR2B, PRMT3, PRODH, PROKR1, PRPF18, PRPS1L1, PRR14L, PRR21, PRR29, PRRC2B, PRSS12, PRSS3, PRSS50, PSG5, PSG6, PSMC3, PTER, PTPN14, PTPN21, PTPRD, PTPRH, PTPRS, PTX3, PUS3, PWP1, PXDNL, PYROXD2, RAB11FIP3, RAB27A, RARS1, RBMX, RCC1L, REG3A, RESF1, REST, REV3L, RFPL4A, RFX7, RGPD3, RHOBTB3, RHPN2, RNASEL, RNF213, RNF39, RNF5, RNF6, RNF8, ROCK2, RP1, RP1L1, RPGRIP1L, RPL19, RPL26L1, RPN2, RPTN, RPTOR, RRP7A, RSF1, RSU1, RTCA, RXFP2, SACS, SAMD7, SAMD9L, SAMSN1, SBDS, SBK2, SBNO1, SBNO2, SBSN, SCAF8, SCN10A, SCN11A, SCN4A, SCN7A, SCN8A, SCN9A, SCRT1, SDAD1, SDCCAG8, SDK1, SEC23IP, SEC31B, SECISBP2L, SELE, SELP, SELPLG, SEMA3C, SEMA5A, SEMA6D, SENP7, SESN1, SETD1B, SETD4, SFSWAP, SFTPC, SGIP1, SHROOM4, SIMC1, SIRT6, SKIC3, SLBP, SLC15A5, SLC16A7, SLC16A9, SLC18A3, SLC22A31, SLC2A1, SLC2A2, SLC35E4, SLC38A10, SLC39A6, SLC39A7, SLC39A8, SLC45A4, SLC4A2, SLC4A4, SLC5A8, SLC7A5, SLC9D1, SLCO1C1, SLCO2B1, SLIT2, SLIT3, SMC1B, SMIM13, SMYD1, SNPH, SOCS4, SOCS6, SOHLH2, SOWAHA, SP110, SP3, SPAG8, SPARC, SPARCL1, SPATA1, SPATA21, SPATA3, SPATA31C2, SPEF2, SPMIP7, SPP1, SPPL2C, SPRED3, SPRN, SPTY2D1, SQSTM1, SRSF9, SSH2, SSTR3, SSX2IP, ST3GAL4, ST8SIA6, STAB2, STARD6, STAT1, STEAP2, STOX1, STXBP5L, SUGCT, SULF2, SUN2, SUPT20HL1, SUSD5, SVEP1, SYNE1, SYNE4, SYNGR2, SYT10, SYT15, SYT6, TARS3, TAS1R2, TAS2R20, TAS2R3, TAS2R30, TAS2R31, TAS2R38, TAS2R46, TBC1D12, TBC1D17, TBC1D21, TBC1D32, TBP, TCF3, TCHH, TDG, TECTA, TEK, TEKT4, TENM3, TENT5A, TEX35, TG, TGFBR3, THADA, THSD7A, TIAM2, TIMM10B, TLN2, TLR2, TLR6, TM9SF1, TMCC2, TMEM160, TMEM169, TMEM200A, TMEM70, TMPRSS11A, TMPRSS13, TMTC2, TNC, TNFAIP8, TNFRSF10C, TNFSF10, TNRC18, TNRC6B, TNXB, TOP6BL, TOX4, TPO, TPSAB1, TRIM21, TRIM38, TRIM48, TRIM5, TRIM64B, TRIO, TRIOBP, TRMT10C, TRPC1, TRPC3, TRPM1, TRPM3, TRPM5, TRPV3, TRPV5, TSBP1, TSC22D2, TSNARE1, TTLL12, TTLL5, TTLL9, TTN, TUBA3D, TUBA3E, TUBAL3, TUBB8, TUBG2, TUBGCP3, TUBGCP4, TUBGCP6, TYSND1, TYW5, UBL5, UBQLN1, UBR3, UBXN1, UBXN11, UGT1A7, UGT2A1, UGT2B28, ULK3, UMPS, UNC79, UNC80, UPK1A, USF3, USH1C, USH2A, USP10, USP32, USP33, USP40, USP42, USP5, USP53, USP6, USPL1, UTRN, VARS2, VCX, VLDLR, VWA5B2, WDFY2, WDHD1, WDR11, WDR17, WDR33, WDR81, WFS1, WNK1, WRN, XIRP2, XPO4, YTHDC2, ZBBX, ZBTB41, ZC3H4, ZGRF1, ZMYND8, ZNF154, ZNF189, ZNF214, ZNF234, ZNF248, ZNF285, ZNF302, ZNF320, ZNF322, ZNF350, ZNF354A, ZNF397, ZNF417, ZNF443, ZNF468, ZNF470, ZNF471, ZNF510, ZNF512B, ZNF556, ZNF614, ZNF680, ZNF787, ZNF804B, ZNF814, ZNF888, ZNF91, ZNF98, ZSCAN30
Column: oncotarget-08-105882-s002.xlsx-nuclear_gene_mutations-Unnamed_1
Caption: were in the range of 65 to 329 (median of 78) per renal oncocytoma (**Supplementary Table 2**)

Genes (9): MT-ATP6, MT-CO2, MT-CO3, MT-CYB, MT-ND1, MT-ND2, MT-ND4, MT-ND4L, MT-ND5
Column: oncotarget-08-105882-s005.xlsx-Germline_mutations_GM-Unnamed_11
Caption: and found adequate coverage and quality for a reliable mtDNA reconstruction and variant calling (**Supplementary Table 6**)

Genes (7): MT-ATP6, MT-CO2, MT-ND1, MT-ND2, MT-ND4, MT-ND4L, MT-ND5
Column: oncotarget-08-105882-s005.xlsx-GM_NonSyn-Unnamed_11
Caption: and found adequate coverage and quality for a reliable mtDNA reconstruction and variant calling (**Supplementary Table 6**)

Genes (11): MT-ATP6, MT-CO1, MT-CO2, MT-CO3, MT-CYB, MT-ND1, MT-ND2, MT-ND4, MT-ND4L, MT-ND5, MT-ND6
Column: oncotarget-08-105882-s005.xlsx-Somatic_mutations_SM-Unnamed_9; oncotarget-08-105882-s005.xlsx-SM_NonSyn-Unnamed_9
Caption: and found adequate coverage and quality for a reliable mtDNA reconstruction and variant calling (**Supplementary Table 6**)

Genes (6): MT-ATP6, MT-CO1, MT-CO3, MT-CYB, MT-ND2, MT-ND5
Column: oncotarget-08-105882-s005.xlsx-SM_stopgain-Unnamed_9
Caption: and found adequate coverage and quality for a reliable mtDNA reconstruction and variant calling (**Supplementary Table 6**)

Paper: PMC5739687 (part 2 of 2)
